Gene lists read by software from the paper's tables and supplementary files (Rummagene). Names were converted to human gene symbols, whatever the organism studied; row order is not kept.

Genes (19): KITLG TMTC1 EFR3A ZC3H12C POU2F2 PPP1CB ZDHHC21 ECPAS EPHB4 RAPGEF5 ZFAND4 C3 ROBO1 SH3KBP1 SCAF11 VWA3A RSF1 GLG1 ESRRG
Column: fonc-10-00601.nxml--Gene_Name
Caption: and a cluster heatmap (Figure 2C). The top 20 differentially expressed circRNAs are presented (**Table 1**)  Top 20 differentially expressed circRNAs in the nasopharyngeal carcinomaKITLGESRRGZFAND4EPHB4TMTC1KIAA0368EFR3AZC3H12CRAPGEF5ROBO1PPP1CBC3RSF1POU2F2ZDHHC21VWA3AAL512590.3SH3KBP1GLG1SCAF11

Paper: PMC7204547
